Paper: PMC10589398
Source: Rummagene, which extracts columns of genes from supplementary tables. Genes are given as human symbols even where the study used another organism, and not in the table's order.

Column: mmc1.docx-0-Gene
Genes (7): IL18, CD274, NLRP3, GSDMD, HMGB1, ATF3, GAPDH
